Paper: PMC12520552
Gene lists read by software from the paper's tables and supplementary files (Rummagene). Names were converted to human gene symbols, whatever the organism studied; row order is not kept.

Column: ADVS-12-e06576-s002.xlsx-N8D__Control_diff_peaks_anno-Table_S5_The_nucleosome-free_regions_NFRs_with_differential_signals_in_THP-1cells_treated_by_N8-acetylspermidine
Genes (506): HAPLN1, MTA1, SLC37A3, SLC9A9, GAPVD1, TNPO3, POU6F2, ZNF691, MED21, OSMR, CCNY, EVI5, ALLC, LINGO2, LRBA, SH2D1A, PLEKHA8, DGKG, PRKCB, KDM2A, CEP83, RSPH10B, TP73, OTC, TSPAN16, AGPAT4, ZFP69, STAC, TMT1A, JAZF1, GPR180, RAF1, IFT88, SIPA1L1, NRG1, TTLL11, CSMD2, AHR, PCLO, CTNNA2, DPH6, EPRS1, MCTP2, LSAMP, ATOSA, PELI2, SFRP2, SLCO4C1, AKR1D1, ETV6, PPID, SMAP1, ARHGEF9, CASS4, KRTAP19-8, VCAN, GPBP1, TMPRSS11D, SLC39A8, ATG7, ARHGAP6, MAP4K3, ANOS1, UROS, PHF21A, USP28, TMIGD1, GPC3, CELF2, TOP1, IRF2, SULT1C3, RIC1, AFF3, NDUFAF2, COLEC10, MAP7D3, MYO15A, TOX2, PTPRN2, CCDC137, C8orf34, MYLK4, SUCLA2, NFYC, SFMBT2, DMXL1, PDE4D, FRMD3, SLC35F1, CPNE4, GPRIN3, SERINC5, NCOA6, GRIN2B, ARHGAP26, BAZ1B, PDS5A, CDH8, TMPRSS2, CUBN, TMOD3, PUM1, STX7, CMC1, MRPS22, HMGB1, FBLN1, ZEB1, PPP1R1C, RASSF3, GASK1A, WDR70, SP5, C9orf153, GSAP, HHLA1, L3MBTL3, DNASE1L3, STT3B, KLF12, MLIP, AMY1C, LMX1A, ASTN2, ZMPSTE24, PLCE1, TPPP, PLCL1, PFAS, FARS2, EPS8, CTNND2, BTG2, SLC24A2, TMEM273, NHSL1, RIPOR2, CAST, PDE6H, DDX60L, MBNL2, RNF180, AGBL4, ZNF385B, RPTOR, PTBP3, COL6A1, TPX2, SLC4A4, TAF1, TNRC6B, ACTR3, CERS6, UNC5D, NOLC1, PDE1C, MORN1, TCEANC, NCAPH, NCF4, RAB32, MBLAC1, NEB, TRDN, ZBTB7C, SPRR2G, PSD3, CALN1, DZIP3, RAD51B, CCDC91, DIP2B, PCBP2, SOX13, ATP6V0D2, SYT16, PRKCE, CCDC68, ZDHHC14, HOMER1, THSD7B, PRSS16, ESRRG, TMEM178B, SH3KBP1, KCNS3, ARHGEF38, EVL, SOX5, SGCD, STK17B, APOO, UBA5, N4BP1, CHST11, ALX1, ARL8B, SRGAP1, AOAH, SLC2A12, USP46, DNAAF9, EDIL3, PKHD1, RASD1, ANKRD18A, RAD54L, SLC9A7, PDGFRA, ATP2C2, PRKCA, CAP1, PRSS35, CTNNA3, DCT, PPM1A, ALPK1, RAB12, PLCB4, PLAGL1, DGLUCY, TENT5A, FABP5, TEX51, ITGA6, KHDRBS2, WDSUB1, ARMCX5-GPRASP2, FRMPD4, TRPM3, S100A11, LRMDA, USP10, SPIDR, DDX47, MNMIP1, TAF12, PDHX, CD83, KDM4C, AWAT2, BCL11B, GOLT1A, RBMS3, SAMD12, ABCB5, IL17A, GPD1L, PDCD2, MYO18A, TSGA13, ATP6V0A4, GHR, PPT1, CSMD1, SLC25A46, ENPEP, EIF3H, EBF1, HADH, CPED1, TCF4, RAX, DAAM1, CDH12, ME3, PCNX1, DST, MS4A4A, HMCN1, USP8, CRMP1, ZNF20, KCNB2, SAMD5, CCNI, IGDCC3, NTM, USP4, HDAC9, SLC7A14, MBNL3, FAF2, SYNE1, GCLM, AGMO, CCDC200, OSTM1, MAP4K4, VWA8, YTHDC2, SGMS1, PITPNM3, GTF3C4, JAGN1, HRCT1, TMEM116, GRIN3A, CLHC1, ZFYVE1, CARMIL1, HIBADH, XRCC5, PTPRB, DRP2, LEPR, TRHR, KIT, KANK1, LNP1, KIDINS220, MAPK8, TENM1, NCK2, GEN1, SORT1, MYO1E, FAM184B, ITPR2, XPO1, BBS9, TFF1, VWC2L, NFE2L3, PTPRG, DTNA, IL16, CAV2, ACBD6, NYNRIN, ENTPD7, RIT2, RNF150, LMO4, TLR10, ETS1, CMSS1, SCPEP1, AGFG1, AKAP13, PLEKHM3, DOCK10, LRIG1, NPSR1, DIS3L, CLDN10, AIM2, ARHGAP39, SLC39A11, TPD52, C1orf141, PPP2R5C, USH2A, MTHFD1L, HPSE2, NMBR, VMP1, PAH, TRA2B, NUCB2, MLLT10, BFSP1, IGSF21, SENP1, FAP, DESI2, METAP1, NVL, SCAPER, MSI2, SPATS2, TOX, UTP23, SAMTOR, PTCHD1, HERC1, SULT2A1, CDC14B, NXF2B, CNKSR3, NEK10, CDH19, CNBD1, TENM3, ATXN2, POC5, AGTR1, IMPG1, PPM1D, HIGD1C, MTUS1, WDPCP, SMYD3, C7orf78, GINS3, NANS, ITSN1, ARHGAP12, SFT2D1, PIGK, SMAD5, TPBG, BAZ1A, KCNN2, ALPL, LRRC8C, FBLN5, CFAP77, SIDT2, BNC2, SLC1A2, ETV1, MAP3K5, EPB41L2, MCC, CYB5D2, PLXNA4, NHEJ1, AEBP2, BCL2L11, MRPL20, MYBPC1, NRCAM, TCAIM, MMP10, MGAT4C, ZNF292, C1QTNF9B, SLC35F3, HACD2, ZNF331, TIAM1, HECW2, GPATCH2, IFITM3, RPS6KA3, ATP1A1, BTF3L4, SHROOM3, ERC1, KCNMB2, EPM2A, PLSCR2, AKT2, NOS1AP, NCAPD3, HCN1, SPRY2, PSEN1, DEFA1B, DPYSL3, PLEKHA5, STK31, STEAP1B, SMS, KCNU1, DNAI4, ALDH1A2, PRR16, FOXP1, MRPS27, CAMK2D, LNPK, STAG1, MYO3B, GALNT18, CRYBA4, GALNTL5, SMIM42, SRRM3, AGAP6, KIFBP, SETBP1, ECE1, HIVEP3, CNTNAP2, ZNF544, C1orf146, RNF10, RFTN2, RAB3GAP2, RXFP1, JAKMIP2, FGF13, RABGAP1L, ZCWPW2, THSD4, OPA3, CD9, KIF14, SAMD9L, WDFY2, GAS7, GPC4, PLS3, FGD1, FNDC3B, SH2D4A, ADCY8, ARMC6, HSD17B11, RGSL1, ZDHHC23, WDR59, SIPA1L3

Column: ADVS-12-e06576-s003.docx-2-Target
Genes (7): SP3, ACTB, TP73, HDAC1, PIM1, HDAC2, C1GALT1C1
